Paper: PMC12804299 (part 1 of 2)
Gene lists read by software from the paper's tables and supplementary files (Rummagene). Names were converted to human gene symbols, whatever the organism studied; row order is not kept.

Column: 395_2025_1153_MOESM1_ESM.xlsx-Table_S3-Gene
Genes (2293): A1BG, A2M, AAK1, AAMDC, AARS1, AARS2, AARSD1, AASS, ABCB8, ABCE1, ABCF1, ABHD10, ABHD11, ABHD14B, ABHD16A, ABHD6, ABI3BP, ABLIM1, ABLIM2, ABRAXAS2, ACAA1, ACAA2, ACACB, ACAD10, ACAD8, ACAD9, ACADL, ACADM, ACADS, ACADSB, ACADVL, ACAT1, ACBD3, ACE, ACLY, ACO1, ACO2, ACOT11, ACOT13, ACOT9, ACOX2, ACP1, ACP6, ACSF2, ACSF3, ACSL1, ACSL6, ACSS1, ACSS2, ACSS3, ACTA1, ACTL6A, ACTN1, ACTN2, ACTN4, ACTR1A, ACTR2, ACTR3, ACY1, ACYP1, ACYP2, ADAMTSL5, ADCY6, ADD1, ADD3, ADH5, ADHFE1, ADI1, ADIPOQ, ADPRHL1, ADPRS, ADSL, ADSS1, AFDN, AFG3L2, AFM, AGFG1, AGK, AGO2, AGPAT1, AGPAT5, AGRN, AGT, AHCY, AHNAK, AHSA1, AHSG, AIFM1, AIMP1, AIMP2, AIP, AK1, AK2, AK3, AKAP1, AKAP12, AKR1A1, AKR1B1, AKR7A2, ALAD, ALB, ALCAM, ALDH16A1, ALDH1A1, ALDH1A2, ALDH2, ALDH3A2, ALDH4A1, ALDH5A1, ALDH6A1, ALDH7A1, ALDH9A1, ALDOA, ALDOC, ALKBH3, ALPK3, ALYREF, AMACR, AMBP, AMT, ANK1, ANK2, ANK3, ANKRD1, ANKS1A, ANP32A, ANP32B, ANP32E, ANXA1, ANXA11, ANXA2, ANXA4, ANXA5, ANXA6, ANXA7, AP1B1, AP1G1, AP2A1, AP2A2, AP2B1, AP2M1, APEH, APEX1, API5, APIP, APMAP, APOA1, APOA2, APOA4, APOB, APOBEC2, APOC3, APOE, APOF, APOH, APOO, APOOL, APP, APPL1, APPL2, APRT, ARCN1, ARF4, ARHGAP1, ARHGDIA, ARHGDIB, ARL2, ARL3, ARL6IP5, ARMC1, ARMCX3, ARPC1A, ARPC2, ARPC3, ARPC4, ARPC5L, ART3, ARVCF, ASAH1, ASPH, ASPN, ASPSCR1, ASRGL1, ASS1, ATAD1, ATG3, ATIC, ATOX1, ATP1A1, ATP1B1, ATP2A2, ATP2B4, ATP5F1A, ATP5F1B, ATP5F1C, ATP5F1D, ATP5IF1, ATP5ME, ATP5MF, ATP5MG, ATP5MK, ATP5PB, ATP5PD, ATP5PF, ATP5PO, ATP6V0A1, ATP6V0D1, ATP6V1A, ATP6V1B2, ATP6V1E1, ATPAF1, ATPAF2, ATXN2, AUH, AZGP1, BABAM2, BAG2, BAG3, BAG5, BAG6, BAK1, BANF1, BASP1, BCAM, BCAP29, BCAP31, BCAT2, BCKDHA, BCKDHB, BCKDK, BCL2L13, BCLAF1, BCS1L, BDH1, BDH2, BGN, BLMH, BLVRA, BLVRB, BOLA1, BOLA3, BPGM, BPHL, BPNT1, BSG, BST1, BTF3, BTF3L4, BUB3, BZW2, C1QBP, C2, C3, C4A, C4BPA, C5, C7, C8A, C8B, C9, CA1, CA14, CA2, CA4, CAAP1, CAB39, CACNA2D1, CACYBP, CALD1, CALR, CALU, CAMK2B, CAMK2D, CAMK2G, CAMKK2, CAND1, CAND2, CANX, CAP1, CAP2, CAPN1, CAPN2, CAPNS1, CAPRIN1, CAPZA1, CAPZA2, CAPZB, CARS2, CASP3, CASP7, CASQ2, CAST, CAT, CAV1, CAV2, CAV3, CAVIN1, CAVIN2, CAVIN3, CBFB, CBR4, CCAR2, CCDC141, CCDC22, CCS, CCT2, CCT3, CCT4, CCT5, CCT6A, CCT7, CCT8, CD14, CD36, CD47, CD59, CD5L, CD74, CD81, CD93, CDC123, CDC37, CDC42, CDH13, CDH2, CDH5, CDIPT, CDK5RAP3, CDNF, CDV3, CELF1, CELF2, CENPV, CEP290, CFB, CFH, CFI, CFL1, CFL2, CHCHD2, CHCHD3, CHCHD4, CHCHD5, CHCHD6, CHCHD7, CHGB, CHID1, CHKB, CHMP2A, CHMP3, CHMP4B, CHMP5, CHP1, CIAO1, CIAO2B, CIAPIN1, CIRBP, CISD1, CISD2, CISD3, CKAP4, CKAP5, CKB, CKM, CKMT2, CLASP1, CLASP2, CLCC1, CLEC14A, CLEC3B, CLIC1, CLIC2, CLIC4, CLIC5, CLINT1, CLIP1, CLPB, CLPP, CLPTM1, CLPX, CLTA, CLTB, CLTC, CLU, CLUH, CLYBL, CMBL, CMPK1, CMPK2, CMYA5, CNDP2, CNN1, CNN2, CNN3, CNPY2, COASY, COBL, COL14A1, COL15A1, COL18A1, COL1A1, COL1A2, COL3A1, COL4A1, COL4A2, COL5A1, COL6A2, COL6A3, COL6A6, COMMD2, COMMD9, COMT, COMTD1, COPA, COPB1, COPB2, COPE, COPG1, COPG2, COPS2, COPS3, COPS4, COPS5, COPS6, COPS7A, COPS8, COPZ1, COQ10A, COQ10B, COQ3, COQ4, COQ5, COQ6, COQ7, COQ8A, COQ9, CORO1A, CORO1B, CORO1C, CORO6, COTL1, COX15, COX4I1, COX5A, COX5B, COX6B1, COX6C, COX7A1, COX7A2L, COXFA4, CP, CPB2, CPNE1, CPNE3, CPOX, CPT1B, CPT2, CRAT, CRBN, CRELD1, CRIP2, CRK, CRKL, CRYAB, CRYBG3, CRYL1, CRYZ, CS, CSDE1, CSE1L, CSNK2A1, CSNK2B, CSRP1, CSRP3, CTNNA1, CTNNA3, CTNNAL1, CTNNB1, CTNND1, CTPS2, CTSA, CTSB, CTSC, CTSD, CTSZ, CTTN, CUL1, CUL2, CUL3, CUL4A, CUL5, CUTA, CXADR, CYB5A, CYB5B, CYB5R1, CYC1, CYCS, CYFIP1, CYGB, CYP27A1, CYRIB, CZIB, D2HGDH, DAD1, DAG1, DAP3, DARS1, DAZAP1, DBI, DBN1, DBNL, DBT, DCAF6, DCAF8, DCAKD, DCN, DCPS, DCTN1, DCTN2, DCTN3, DCTN4, DCUN1D1, DCXR, DDAH1, DDAH2, DDB1, DDO, DDOST, DDRGK1, DDT, DDX1, DDX17, DDX39B, DDX3X, DDX6, DECR1, DEK, DENND10, DENR, DES, DHDH, DHODH, DHRS11, DHRS4, DHRS7, DHRS7B, DHRS7C, DHX15, DHX9, DIABLO, DIP2C, DLAT, DLD, DLG1, DLST, DMAC2L, DMD, DMPK, DNAJA1, DNAJA2, DNAJA3, DNAJA4, DNAJB11, DNAJB2, DNAJB4, DNAJB6, DNAJC11, DNAJC13, DNAJC19, DNM1L, DNM2, DNPEP, DNPH1, DPH5, DPP3, DPP7, DPT, DPY30, DPYSL2, DPYSL3, DRG1, DSC2, DSG2, DSP, DST, DSTN, DTNA, DTYMK, DUSP23, DUSP3, DYNC1H1, DYNC1I2, DYNC1LI1, DYNC1LI2, DYNLL2, DYSF, ECH1, ECHDC1, ECHDC2, ECHDC3, ECHS1, ECI1, ECI2, ECM1, ECPAS, ECSIT, EDC4, EDF1, EEA1, EEF1A1, EEF1A2, EEF1AKMT1, EEF1B2, EEF1D, EEF1G, EEF2, EFEMP1, EFHD1, EFHD2, EFTUD2, EGFLAM, EHD1, EHD2, EHD4, EHHADH, EIF2A, EIF2B1, EIF2S1, EIF2S2, EIF3A, EIF3D, EIF3E, EIF3F, EIF3G, EIF3H, EIF3I, EIF3J, EIF3L, EIF3M, EIF4A1, EIF4A2, EIF4A3, EIF4E, EIF4G1, EIF4G2, EIF4H, EIF5, EIF5A, EIF5B, EIF6, ELAVL1, ELOB, ELOC, EMC2, EMC7, EMD, EMILIN1, EMILIN2, EMILIN3, EML1, EML2, ENDOG, ENG, ENO1, ENO3, ENOPH1, ENSA, EPB41, EPB41L1, EPB41L2, EPB41L3, EPHX1, EPHX2, EPN1, EPN2, EPPK1, EPRS1, EPS15L1, ERAP1, ERGIC1, ERLIN2, ERMP1, ERO1A, ERP29, ERP44, ESAM, ESD, ESYT1, ESYT2, ETF1, ETFA, ETFB, ETFDH, ETFRF1, ETHE1, EWSR1, EXOG, EXTL1, EZR, F10, F12, F13A1, F2, F9, FAAH, FABP3, FABP4, FABP5, FADD, FAF1, FAH, FAM120A, FAM162A, FAM185A, FARS2, FARSA, FARSB, FASN, FASTKD4, FBLN1, FBLN5, FBN1, FBN2, FBP1, FBXO40, FDPS, FDX1, FDXR, FECH, FERMT2, FETUB, FGA, FGB, FGF1, FGG, FGL2, FH, FHL1, FHL2, FHOD3, FILIP1, FIS1, FITM2, FKBP1A, FKBP2, FKBP3, FKBP4, FKBP5, FKBP8, FKBP9, FLAD1, FLII, FLNA, FLNB, FLNC, FLOT1, FLOT2, FN1, FN3K, FNTA, FOXRED1, FPGT, FSCN1, FTH1, FUBP1, FUCA1, FUNDC1, FUNDC2, FUS, FXN, FXR1, FXR2, G3BP1, G3BP2, G6PD, GAA, GADD45GIP1, GALK1, GALM, GANAB, GAPDH, GAPDHS, GARS1, GART, GAS6, GATD3, GBE1, GBP1, GC, GCDH, GCLM, GCN1, GDI1, GDI2, GET3, GFER, GFM1, GFPT1, GFUS, GHITM, GIMAP4, GJA1, GK, GLB1, GLG1, GLIPR2, GLO1, GLOD4, GLRX, GLRX3, GLRX5, GLS, GLUD1, GMPPA, GMPPB, GMPR, GMPS, GNA11, GNAI1, GNAI2, GNAO1, GNAS, GNB1, GNB2, GNG12, GNG7, GNPDA1, GNPDA2, GORASP2, GOT1, GOT2, GPC1, GPD1, GPD1L, GPD2, GPHN, GPI, GPN1, GPS1, GPT, GPX1, GPX3, GPX4, GRB2, GRHPR, GRPEL1, GRSF1, GSDME, GSK3B, GSPT1, GSR, GSS, GSTK1, GSTO1, GSTZ1, GTPBP3, GYG1, GYS1, H1-5, HACL2, HADH, HADHA, HADHB, HAGH, HAPLN3, HARS1, HBB, HCCS, HCFC1, HDGF, HDGFL3, HDHD2, HDHD5, HDLBP, HEBP1, HERC4, HEXA, HHATL, HIBADH, HIBCH, HIF1AN, HINT1, HINT2, HIP1, HK1, HK2, HMBS, HMGB1, HMGB2, HMGCL, HMGN3, HNMT, HNRNPA0, HNRNPA1, HNRNPA2B1, HNRNPA3, HNRNPAB, HNRNPC, HNRNPD, HNRNPDL, HNRNPF, HNRNPH3, HNRNPK, HNRNPL, HNRNPM, HNRNPR, HNRNPUL2, HOGA1, HOMER1, HOOK3, HP, HP1BP3, HPRT1, HPX, HRC, HRG, HS1BP3, HSCB, HSD17B10, HSD17B12, HSD17B14, HSD17B4, HSD17B8, HSDL2, HSP90AA1, HSP90AB1, HSP90B1, HSPA12A, HSPA12B, HSPA2, HSPA4, HSPA5, HSPA6, HSPA8, HSPA9, HSPB1, HSPB2, HSPB3, HSPB6, HSPB7, HSPB8, HSPBP1, HSPD1, HSPE1, HSPG2, HTRA2, HUWE1, HYI, HYOU1, IAH1, IARS1, IARS2, IBA57, IDE, IDH1, IDH2, IDH3A, IDH3B, IDH3G, IGBP1, ILF2, ILF3, ILK, IMMT, IMPA1, IMPDH2, INPP4B, IPO5, IPO7, IQGAP1, IRF3, IRGQ, ISCA1, ISCA2, ISG15, ISOC1, ISOC2, IST1, ITGA1, ITGA5, ITGA6, ITGA7, ITGB1, ITGB1BP2, ITIH1, ITIH2, ITIH3, ITIH4, ITIH5, ITPA, ITSN1, IVD, IVNS1ABP, JCHAIN, JPH1, JPH2, JPT2, JUP, KANK2, KARS1, KCTD12, KGD4, KHDRBS1, KHSRP, KIF5B, KLC1, KLHL31, KLHL41, KLKB1, KNG1, KPNA1, KPNA3, KPNA4, KPNA6, KPNB1, KRT18, KTN1, KYAT1, KYAT3, L2HGDH, L3HYPDH, LACTB, LAMA2, LAMA4, LAMA5, LAMB1, LAMB2, LAMC1, LAMTOR1, LAMTOR2, LAMTOR3, LAMTOR5, LANCL1, LANCL2, LAP3, LARS1, LARS2, LASP1, LCLAT1, LCP1, LDB3, LDHA, LDHB, LDHD, LEMD2, LETM1, LETMD1, LGALS1, LGMN, LIAS, LIMCH1, LIMD1, LIMS1, LIMS2, LIN7C, LMAN1, LMAN2, LMCD1, LMNA, LMNB1, LMNB2, LMO7, LMOD2, LNPEP, LNPK, LONP1, LPCAT3, LPGAT1, LPP, LRG1, LRP1, LRPAP1, LRPPRC, LRRC20, LRRC39, LRRC47, LRRFIP1, LRRFIP2, LSM2, LSM6, LSS, LTA4H, LTBP4, LTF, LUM, LXN, LYPLA1, LYPLA2, LYRM1, LYRM4, LYRM9, LZIC, MACF1, MACROD1, MACROH2A1, MACROH2A2, MAIP1, MANF, MAOB, MAP1B, MAP1S, MAP2K1, MAP2K2, MAP2K3, MAP3K20, MAP4, MAP7D1, MAPK1, MAPK12, MAPK14, MAPK3, MAPKAPK3, MAPRE1, MAPRE2, MAPRE3, MARCKS, MARS1, MARS2, MAT2A, MAT2B, MATR3, MAVS, MCAM, MCCC1, MCCC2, MCEE, MDH1, MDH2, MDP1, ME2, ME3, MECP2, MECR, MEMO1, MESD, MFAP5, MFGE8, MFN1, MFN2, MGAM, MGLL, MGST1, MGST3, MIA3, MICOS13, MIF, MIGA2, MIPEP, MIX23, MLEC, MLF1, MLF2, MLIP, MLYCD, MMAB, MMRN2, MMS19, MMUT, MOB4, MOGS, MPC1, MPC2, MPDU1, MPI, MPP1, MPP7, MRI1, MRPL11, MRPL12, MRPL13, MRPL15, MRPL17, MRPL2, MRPL24, MRPL28, MRPL38, MRPL41, MRPL43, MRPL46, MRPL49, MRPL55, MRPL9, MRPS15, MRPS18B, MRPS2, MRPS22, MRPS23, MRPS25, MRPS26, MRPS27, MRPS31, MRPS34, MRPS35, MRPS6, MRPS7, MRPS9, MRRF, MSN, MSRB2, MSRB3, MT-ATP8, MT-CO2, MT-ND1, MT-ND2, MT-ND4, MT-ND5, MTARC1, MTCH2, MTDH, MTFP1, MTFR1L, MTIF2, MTM1, MTPN, MTX1, MTX2, MUL1, MVD, MVP, MYBBP1A, MYBPC3, MYDGF, MYH10, MYH11, MYH13, MYH14, MYH3, MYH4, MYH7, MYH9, MYL1, MYL2, MYL3, MYL4, MYL6, MYL7, MYL9, MYLK, MYLK3, MYO18B, MYO1C, MYOM1, MYOM2, MYOM3, MYOT, MYOZ2, MYPN, MYZAP, NAA15, NACA, NADK2, NAE1, NAGK, NAMPT, NANS, NAP1L1, NAP1L4, NAPA, NAPG, NAPRT, NARS1, NASP, NAXD, NAXE, NCAM1, NCEH1, NDRG1, NDRG2, NDRG4, NDUFA10, NDUFA11, NDUFA12, NDUFA13, NDUFA2, NDUFA3, NDUFA5, NDUFA6, NDUFA7, NDUFA8, NDUFA9, NDUFAB1, NDUFAF1, NDUFAF3, NDUFAF5, NDUFAF6, NDUFAF7, NDUFAF8, NDUFB10, NDUFB11, NDUFB2, NDUFB3, NDUFB4, NDUFB5, NDUFB6, NDUFB7, NDUFB8, NDUFB9, NDUFC1, NDUFC2, NDUFS1, NDUFS2, NDUFS3, NDUFS4, NDUFS5, NDUFS6, NDUFS7, NDUFS8, NDUFV1, NDUFV2, NDUFV3, NEBL, NEDD8, NEK7, NENF, NES, NEXN, NFS1, NFU1, NHERF1, NHERF2, NHLRC2, NIBAN1, NID1, NID2, NIPSNAP2, NIT1, NIT2, NLN, NLRX1, NME1, NME2, NMNAT3, NMT1, NNT, NPEPL1, NPEPPS, NPLOC4, NPM1, NQO1, NQO2, NRAP, NRP1, NSF, NSFL1C, NT5C1A, NT5C2, NT5C3A, NTMT1, NTPCR, NUBP1, NUBPL, NUCB1, NUCLEOLIN, NUDC, NUDCD1, NUDCD2, NUDT16, NUDT19, NUDT2, NUDT21, NUDT3, NUDT8, NUDT9, NUMA1, NUP155, NUP93, NUTF2, OAS1, OAT, OBSCN, OBSL1, OCIAD1, OGA, OGDH, OGN, OLA1, OLFML1, OLFML2A, OPA1, OPLAH, OPTN, ORM1, OSBP, OSBPL1A, OSGEP, OSTF1, OTUB1, OTUD6B, OXA1L, OXCT1, OXSM, OXSR1, P4HB, PA2G4, PABPC1, PABPC4, PACSIN2, PACSIN3, PAFAH1B1, PAFAH1B3, PAK2, PALLD, PALM, PALM2AKAP2, PALMD, PANK4, PAPLN, PARK7, PARP1, PARS2, PARVA, PARVB, PBLD, PBXIP1, PCBD1, PCBD2, PCBP1, PCBP2, PCCA, PCCB, PCDH7, PCMT1, PCNA, PCNP, PCOLCE, PCP4, PCYOX1, PCYT1A, PCYT2, PDAP1, PDCD10, PDCD5, PDCD6, PDCD6IP, PDCL3, PDE12, PDE3A, PDE4D, PDHA1, PDHB, PDHX, PDIA2, PDIA3, PDIA4, PDIA6, PDK1, PDK2, PDK3, PDK4, PDLIM1, PDLIM3, PDLIM4, PDLIM5, PDLIM7, PDP1, PDPK1, PDPR, PDXK, PEA15, PEBP1, PECAM1, PEPD, PERM1, PEX19, PFDN1, PFDN2, PFDN5, PFDN6, PFKFB2, PFKL, PFKM, PFKP, PFN1, PFN2, PGAM1, PGAM2, PGAM5, PGD, PGK1, PGLS, PGM1, PGM2, PGM3, PGM5, PGP, PGRMC1, PGRMC2, PHB1, PHB2, PHKA1, PHKB, PHLDB1, PHYH, PICALM, PIGU, PIK3R1, PIN1, PITHD1, PITPNA, PITPNB, PITRM1, PKM, PKP2, PLA2G4A, PLA2G7, PLAA, PLBD1, PLCD1, PLCD3, PLCL1, PLEC, PLEKHA2, PLEKHA7, PLG, PLGRKT, PLIN3, PLIN4, PLN, PLOD1, PLP2, PLPBP, PLS3, PMM2, PMPCA, PMPCB, PNPLA7, PNPT1, PODXL, POLDIP2, POLR2B, POLR2E, PON1, PON2, POPDC1, POPDC2, POR, POSTN, PPA1, PPA2, PPCS, PPIA, PPIB, PPID, PPIF, PPIH, PPIL1, PPIP5K2, PPM1A, PPM1B, PPM1E, PPM1F, PPME1, PPOX, PPP1CA, PPP1CB, PPP1CC, PPP1R12A, PPP1R12B, PPP1R12C, PPP1R13L, PPP1R14C, PPP1R2, PPP1R3A, PPP1R7, PPP2R1A, PPP2R2A, PPP2R5A, PPP2R5C, PPP2R5D, PPP2R5E, PPP3CC, PPP5C, PPP6C, PPP6R3, PPT1, PPTC7, PRAF2, PRDX1, PRDX2, PRDX3, PRDX4, PRDX5, PRDX6, PRELP, PREP, PRKAA2, PRKAB2, PRKACA, PRKACB, PRKAG1, PRKAR1A, PRKAR2A, PRKCSH, PRKDC, PRKG1, PRKRA, PRMT1, PRMT5, PROB1, PROC, PROS1, PRPF19, PRPF8, PRPH, PRUNE1, PRXL2A, PSAP, PSMA1, PSMA2, PSMA3, PSMA4, PSMA5, PSMA6, PSMA7, PSMB1, PSMB2, PSMB3, PSMB4, PSMB5, PSMB6, PSMB7, PSMC1, PSMC2, PSMC3, PSMC4, PSMC5, PSMC6, PSMD1, PSMD11, PSMD12, PSMD13, PSMD14, PSMD2, PSMD3, PSMD4, PSMD5, PSMD6, PSMD7, PSMD8, PSMD9, PSME1, PSME2, PSMF1, PSPC1, PTBP1, PTCD2, PTCD3, PTDSS1, PTGES2, PTGES3, PTGES3L, PTGIS, PTGR2, PTGR3, PTGS1, PTK2, PTPA, PTPMT1, PTPN11, PTPRM, PTRH2, PTRHD1, PUDP, PUF60, PURA, PURB, PXDN, PXN, PYGB, PYGL, PYGM, PYM1, PYROXD2, PYY, PZP, QARS1, QDPR, QKI, QRSL1, QSOX1, RAB10, RAB12, RAB14, RAB18, RAB1B, RAB21, RAB2A, RAB3A, RAB3GAP1, RAB3GAP2, RAB5A, RAB5B, RAB5C, RAB6A, RAB7A, RABGAP1, RABGGTA, RABGGTB, RAC1, RACK1, RAD23A, RAD23B, RALA, RALY, RAN, RANBP1, RANBP3, RAP1A, RAP1B, RAP1GDS1, RARS1, RBBP9, RBKS, RBM14, RBM20, RBM39, RBMX, RBP4, RBPMS, RCC1, RCC2, RCN2, RCN3, RCSD1, RDH11, RDH13, RDH14, RDX, REEP5, RENBP, RETN, RFTN1, RHOA, RHOB, RHOC, RHOG, RHOT1, RIDA, RILP, RILPL1, RMDN1, RNF114, RNF123, RNF7, RNH1, RNPEP, RNPS1, ROCK2, ROMO1, RPA1, RPIA, RPL10, RPL10A, RPL11, RPL12, RPL13, RPL13A, RPL14, RPL15, RPL17, RPL18, RPL21, RPL22, RPL23, RPL23A, RPL24, RPL27, RPL27A, RPL28, RPL29, RPL3, RPL30, RPL31, RPL32, RPL36, RPL3L, RPL4, RPL5, RPL6, RPL7, RPL7A, RPL8, RPL9, RPLP0, RPLP2, RPN1, RPN2, RPRD1B, RPS10, RPS11, RPS12, RPS14, RPS15, RPS15A, RPS16, RPS17, RPS18, RPS19, RPS2, RPS20, RPS23, RPS24, RPS25, RPS26, RPS28, RPS3, RPS3A, RPS4X, RPS5, RPS6, RPS6KA3, RPS7, RPS8, RPS9, RPSA, RRAD, RRAS, RRAS2, RRBP1, RSU1, RTCA, RTCB, RTN3, RTN4, RTN4IP1, RTRAF, RUFY1, RUVBL1, RUVBL2, RYR2, S100A1, S100A10, S100A11, S100A13, SACM1L, SAE1, SAFB, SAMM50, SAR1A, SAR1B, SARM1, SARNP, SARS1, SARS2, SAT2, SBDS, SCAMP3, SCARB2, SCCPDH, SCFD1, SCFD2, SCO1, SCP2, SCRN3, SDCBP, SDHA, SDHAF1, SDHAF2, SDHB, SDHC, SDHD, SDR39U1, SEC11A, SEC13, SEC23A, SEC23IP, SEC24C, SEC31A, SEC61B, SEC62, SELENBP1, SELENOO, SEPHS1, SEPTIN10, SEPTIN11, SEPTIN2, SEPTIN7, SEPTIN8, SEPTIN9, SERBP1, SERHL2, SERPINA1, SERPINB1, SERPINB2, SERPINB9, SERPINC1, SERPIND1, SERPINF1, SERPINF2, SERPING1, SERPINH1, SET, SF1, SF3B1, SF3B2, SF3B3, SFPQ, SFXN4, SGCA, SGCB, SGCD, SGCG, SGPL1, SGTA, SH3BGR, SH3BGRL, SH3GL1, SH3GLB1, SH3KBP1, SHMT2, SIK2, SIRT2, SIRT3, SIRT5, SKP1, SLC12A7, SLC16A1, SLC25A1, SLC25A10, SLC25A11, SLC25A12, SLC25A13, SLC25A20, SLC25A22, SLC25A24, SLC25A3, SLC25A30, SLC25A4, SLC25A6, SLC27A1, SLC29A1, SLC44A2, SLC4A1, SLC8A1, SLIRP, SLK, SLMAP, SMC3, SMIM20, SMPX, SMS, SMTN, SMYD1, SMYD2, SMYD5, SNAP23, SNAP29, SNCG, SND1, SNRNP200, SNRNP70, SNRPD2, SNRPD3, SNRPF, SNRPG, SNTA1, SNTB2, SNU13, SNX1, SNX12, SNX18, SNX2, SNX3, SNX5, SNX6, SNX9, SOD1, SOD2, SOD3, SORBS1, SORBS2, SORBS3, SORD, SPAG7, SPAG9, SPART, SPATA20, SPCS1, SPCS2, SPCS3, SPEG, SPG7, SPON1, SPR, SPRYD4, SPTAN1, SPTB, SPTBN1, SQOR, SRI, SRL, SRM, SRP68, SRP72, SRP9, SRPRB, SRR, SRRM2, SRRT, SRSF1, SRSF2, SRSF3, SRSF7, SSB, SSBP1, SSPN, SSR1, SSR4, ST13, STARD7, STAT1, STAT5B, STBD1, STIP1, STOM, STOML2, STRAP, STRN, STT3A, STT3B, STUB1, STX4, STX7, STXBP3, SUCLA2, SUCLG1, SUCLG2, SUGT1, SUN1, SUN2, SUOX, SUPV3L1, SURF1, SURF4, SVIL, SWAP70, SYAP1, SYNC, SYNCRIP, SYNM, SYNPO, SYNPO2, SYNPO2L, SYNRG, SYPL1, TACO1, TAGLN, TAGLN2, TALDO1, TANC1, TAP1, TARDBP, TARS1, TARS2, TATDN1, TAX1BP3, TBC1D17, TBC1D4, TBCA, TBCB, TBCC, TBCD, TBCE, TCAP, TCP1, TECR, TECRL, TESC, TF, TFAM, TFB1M, TFG, TFRC, TGFB1I1, TGFBI, TGM2, THBS1, THBS4, THNSL1, THNSL2, THOP1, THRAP3, THSD4, THY1, THYN1, TIGAR, TIMM13, TIMM17B, TIMM21, TIMM44, TIMM50, TIMM8A, TIMM8B, TIMM9, TINAGL1, TIPRL, TJP1, TKFC, TKT, TLN1, TLN2, TM9SF3, TMCO1, TMED10, TMED7, TMED9, TMEM109, TMEM11, TMEM126A, TMEM143, TMEM167A, TMEM263, TMEM33, TMEM43, TMEM65, TMEM70, TMLHE, TMOD1, TMOD3, TMX1, TMX2, TMX3, TNNC1, TNNI3, TNNT2, TNPO1, TNS1, TNXB, TOM1, TOM1L2, TOMM20, TOMM22, TOMM40, TOMM5, TOMM70, TOP2B, TOR1AIP1, TPD52L2, TPI1, TPM1, TPM2, TPM3, TPM4, TPP1, TPP2, TPPP, TPR, TPRKB, TPT1, TRAK1, TRAP1, TRAPPC3, TRAPPC6B, TRIAP1, TRIM25, TRIM28, TRIM54, TRIM55, TRIM63, TRIP10, TRMT112, TRNT1, TSFM, TSG101, TSLIG1, TSLIG3A, TSLIG3B, TSN, TST, TTC38, TTLL12, TTN, TTR, TUBA4A, TUBA8, TUBB, TUBB6, TUFM, TXLNB, TXN, TXNDC12, TXNDC17, TXNDC5, TXNDC9, TXNL1, TXNRD1, TXNRD2, U2AF2, UAP1L1, UBA1, UBA2, UBA3, UBAC1, UBAP2L, UBE2I, UBE2K, UBE2L3, UBE2M, UBE2N, UBE2R2, UBE3A, UBQLN2, UBR4, UBXN4, UCHL1, UCHL3, UCHL5, UCKL1, UFC1, UFD1, UGGT1, UGP2, UMPS, UNC45B, UPF1, UQCR10, UQCRB, UQCRC1, UQCRC2, UQCRQ, UROD, USO1, USP10, USP14, USP15, USP24, USP28, USP47, USP5, USP7, USP9X, UTRN, VAPA, VAPB, VARS1, VARS2, VASP, VAT1, VBP1, VCAN, VCL, VCP, VDAC1, VDAC2, VDAC3, VIM, VKORC1, VLDLR, VPS13C, VPS25, VPS26A, VPS28, VPS29, VPS35, VPS36, VPS4A, VTA1, VTN, VWA1, VWA8, VWF, WARS1, WBP2, WDFY1, WDR1, WDR37, WDR44, WDR77, WDR82, WFS1, WNK1, XIAP, XIRP1, XPNPEP1, XPO1, XPO5, XPO7, YAP1, YARS2, YBX1, YBX3, YKT6, YME1L1, YWHAB, YWHAE, YWHAG, YWHAH, YWHAQ, YWHAZ, ZFYVE19, ZNF445, ZYX
